Paper: PMC10894266 (part 5 of 5)
Source: Rummagene, which extracts columns of genes from supplementary tables. Genes are given as human symbols even where the study used another organism, and not in the table's order.

Column: 42003_2024_5898_MOESM8_ESM.xlsx-EOSISgenes_H3K27DE_peaks-Detail
Genes (1977): AATF, ABCA1, ABCA4, ABCB4, ABCC11, ABHD12, ABHD17C, ABL2, ABLIM1, ABLIM2, ABR, ABTB2, ABTB3, ACACA, ACAT2, ACE, ACO1, ACSL1, ACSM2A, ACTR1B, ACTR3, ADAM12, ADAM19, ADAMTS1, ADAMTS19, ADAMTS2, ADAMTS5, ADAMTS6, ADAMTS9, ADAR, ADARB1, ADCY1, ADCY7, ADGRA2, ADGRD1, ADGRG1, ADGRL2, ADGRL4, ADK, ADRA1B, ADTRP, AEBP1, AEBP2, AFAP1, AFAP1L1, AFAP1L2, AFDN, AFF1, AFF3, AFG3L2, AFTPH, AGA, AGTPBP1, AGTRAP, AHDC1, AHR, AHRR, AIRIM, AK2, AK5, AKAP13, AKAP19, AKAP6, AKAP9, AKIRIN2, AKNAD1, AKT3, ALDH1A1, ALDH1A2, ALDH1L1, ALDH1L2, ALDH2, ALDH3B1, ALDH6A1, ALDH8A1, ALG13, ALKBH5, ALOX15B, ALPK1, ALS2, ALYREF, AMIGO2, AMMECR1, AMOTL1, AMPD3, AMT, ANAPC4, ANGEL2, ANGPT1, ANKH, ANKRD10, ANKRD11, ANKRD12, ANKRD17, ANKRD30A, ANKRD30B, ANKRD55, ANO1, ANO6, ANP32B, ANPEP, ANXA1, ANXA4, AP2A1, AP2S1, AP3B1, AP4B1, APBA1, APBA2, APBB1IP, APBB2, APBB3, APCDD1, APLP2, APOBEC3B, APOD, APOLD1, APP, APPL1, AQP8, ARAP2, ARFGEF1, ARFGEF2, ARFIP2, ARG1, ARHGAP18, ARHGAP24, ARHGAP31, ARHGAP42, ARHGAP5, ARHGEF19, ARHGEF2, ARHGEF28, ARID1A, ARID2, ARK2C, ARL16, ARL2BP, ARL4D, ARL6IP6, ARMH4, ARNT, ARNT2, ARRB1, ARRDC3, ARRDC4, ARSI, ARSJ, ARTN, ARX, ASAP1, ASAP3, ASB1, ASB15, ASCC1, ASTE1, ASTN2, ASXL1, ASXL3, ATAD1, ATAD2B, ATF6, ATG16L2, ATOH8, ATP1B1, ATP1B3, ATP23, ATP2A2, ATP2B1, ATP5MC1, ATP5MF, ATP6AP2, ATP8B4, ATP9A, ATRIP, AUNIP, AUTS2, AVIL, AVPR1A, AXIN2, AZIN2, B3GALT1, B3GNT5, B4GALT5, BACE2, BAIAP2L1, BANF2, BASP1, BBS2, BBX, BCAS1, BCKDHB, BCL2L1, BCL6, BCO2, BDH1, BDKRB1, BDNF, BEND4, BEST1, BFSP1, BHLHE41, BHMT2, BICC1, BICD1, BIN1, BLID, BLM, BMAL2, BMP2K, BMP4, BMP7, BMPER, BNC2, BNIP3L, BNIP5, BOLA1, BRCC3, BSG, BTBD3, C11orf86, C17orf58, C19orf12, C1QL1, C1orf198, C1orf87, C2CD2, C6, C6orf132, C6orf89, C8B, C8orf34, C9orf152, C9orf85, CABCOCO1, CACNA1C, CACNA1G, CACNB2, CALCRL, CALD1, CAMK2D, CAMTA1, CAND1, CAP2, CAPN12, CAPNS1, CAPRIN2, CARD16, CARD18, CARD9, CASKIN2, CASP12, CAST, CAVIN2, CBLB, CBLL2, CBLN2, CBR1, CBX6, CC2D1B, CC2D2A, CCBE1, CCDC124, CCDC136, CCDC14, CCDC141, CCDC150, CCDC179, CCDC42, CCDC43, CCDC57, CCDC80, CCDC81, CCKAR, CCL2, CCL8, CCN1, CCND2, CCNE2, CCR1, CCR7, CCRL2, CD109, CD2, CD226, CD248, CD28, CD44, CD7, CD81, CD9, CDC14C, CDC25B, CDC42BPA, CDC42EP1, CDC42EP3, CDC42EP4, CDC5L, CDCA4, CDCA7, CDCA7L, CDCP1, CDH11, CDH12, CDH17, CDH18, CDH5, CDHR3, CDK12, CDK17, CDK20, CDK5RAP2, CDK5RAP3, CDK6, CDK8, CDKN1A, CEBPA, CEBPB, CENPW, CENPX, CEP126, CEP135, CEP83, CETN3, CFAP20DC, CFD, CHCHD10, CHD3, CHD6, CHI3L2, CHPF, CHPT1, CHRDL2, CHRM2, CHRM5, CHST2, CHST3, CHST7, CHSY1, CHSY3, CILP, CIMAP1C, CITED4, CKB, CLASP1, CLCA1, CLCN4, CLCN7, CLEC14A, CLEC2D, CLEC3A, CLEC3B, CLIC2, CLIC4, CLINT1, CLIP1, CLIP4, CLNK, CLPTM1L, CLSTN2, CNN1, CNNM1, CNOT12, CNOT2, CNST, CNTN1, CNTN4, CNTN5, CNTN6, COCH, COL12A1, COL14A1, COL18A1, COL21A1, COL24A1, COL27A1, COL28A1, COL3A1, COL4A1, COL5A2, COL5A3, COL6A2, COL6A3, COL6A6, COL8A1, COMMD7, COP1, COPRS, COPS3, COPS8, COQ7, COX6C, CPE, CPEB1, CPEB2, CPNE5, CPO, CPT1C, CPT2, CRACD, CRAMP1, CREB5, CREBBP, CREG1, CRIPT, CRLF3, CROT, CRYGN, CSDC2, CSRNP3, CSTB, CTAGE1, CTAGE9, CTDSP1, CTPS1, CTPS2, CTSB, CTSL, CTSO, CTTNBP2NL, CTXN3, CUL2, CWC22, CWC27, CX3CL1, CXCL12, CXCL14, CXXC5, CYB561D2, CYB5B, CYBRD1, CYP26B1, CYP51A1, CYRIA, CYTH3, DAAM1, DAB2, DACT3, DAOA, DBF4B, DBI, DCBLD1, DCBLD2, DCHS2, DCN, DCP1B, DDAH1, DDHD1, DDIT4, DDX10, DDX53, DDX60L, DENND2A, DENND2B, DENND5A, DENND5B, DENND6B, DEPP1, DERA, DERL1, DESI2, DGKH, DGKI, DGLUCY, DHCR24, DHCR7, DHRS3, DHRS7B, DHX35, DHX40, DIPK1A, DIPK2A, DIRAS2, DISP1, DIXDC1, DKK1, DKK3, DLC1, DLGAP1, DNAJB2, DNAJB6, DNAJC3, DNAJC30, DNAJC6, DNAJC7, DNASE1L1, DNM3, DNMT1, DNPEP, DOCK4, DOCK5, DOK5, DOP1B, DPF2, DPF3, DPM3, DPT, DPYD, DPYSL3, DSN1, DST, DTNA, DTYMK, DUSP1, DUSP10, DUT, DVL3, DYM, DYNC1H1, DYRK1A, ECI2, ECT2, EDEM3, EDNRB, EEA1, EEF1AKMT1, EEF1D, EEIG1, EEPD1, EFCAB12, EFEMP1, EFNA5, EFR3A, EHD3, EHMT1, EIF3H, EIF4EBP1, ELAPOR1, EMC2, EMD, EMG1, EML4, EMP1, EMP3, ENAH, ENPP1, EPAS1, EPB41L2, EPG5, EPHA1, EPHA6, EPHA7, EPHB4, ERC1, ERGIC1, ERMAP, ERMP1, ERRFI1, ERVMER34-1, ESD, ESM1, ESPL1, ETAA1, ETFB, ETNK1, ETS1, ETV3, ETV5, ETV6, EVA1A, EXOC6, EXTL2, EYA3, EZR, F10, F13A1, F2R, F3, FAAP20, FABP4, FABP5, FADS1, FADS2, FAIM2, FAM107B, FAM135B, FAM167A, FAM170A, FAM171A1, FAM174B, FAM216B, FAM241A, FAM25A, FAM78B, FANK1, FARP2, FARS2, FASN, FAT4, FBLN2, FBN1, FBXL17, FBXL7, FBXO32, FBXW2, FCRLB, FDFT1, FDPS, FDX1, FECH, FERRY3, FGD6, FGF10, FGF7, FGGY, FH, FHAD1, FHIP2B, FIGNL1, FKBP1A, FLRT2, FMN2, FMNL1, FMNL2, FMNL3, FN1, FOLR3, FOS, FOXC1, FOXN2, FOXO4, FOXP1, FOXP4, FPGS, FREM1, FRMD4A, FRMD6, FRRS1, FRY, FRZB, FSIP2, FST, FSTL1, FSTL5, FUCA2, FUT8, FZD1, FZD2, FZD6, G3BP2, G6PC1, GAB2, GABARAPL1, GADD45A, GAL, GALNT1, GALNT13, GALNT15, GALNT2, GAREM1, GAS7, GATA2, GATA6, GATAD2A, GATD3, GBA3, GBE1, GCC2, GCLM, GCNT1, GCOM1, GDNF, GFOD2, GGCT, GGT5, GHITM, GIGYF2, GIT2, GJA1, GLB1L2, GLCCI1, GLI3, GLIPR2, GLIS3, GLRA3, GLS, GLUD2, GLUL, GMDS, GMPS, GNA12, GNAI1, GNAI2, GNAQ, GNPDA1, GOLGA8A, GORAB, GPAT4, GPATCH2, GPATCH4, GPBAR1, GPC1, GPCPD1, GPR135, GPR153, GPR161, GPR183, GPR20, GPR22, GPR84, GPRC5B, GRAMD1B, GRAMD2B, GREM1, GRHL2, GRIA1, GRIK2, GRIN2A, GRIP2, GSAP, GSDMB, GSDMD, GSDME, GSE1, GSTA3, GTF2E1, GTF2H5, GTPBP6, H2AC6, H2AP, HAAO, HABP2, HAO1, HCAR2, HCCS, HDAC1, HDAC5, HDAC9, HDDC2, HDIP1, HECTD1, HECTD2, HEMK2, HERC3, HEXIM1, HGD, HGF, HIBCH, HIF1A, HIGD2A, HIKESHI, HINT1, HIP1, HIPK2, HIVEP1, HK1, HKDC1, HLA-A, HMGA2, HMGCR, HMGCS1, HMOX2, HNMT, HNRNPA3, HOXA11, HOXB1, HOXD10, HOXD11, HOXD8, HPCAL1, HPS1, HPS3, HPS4, HPSE2, HRH1, HROB, HS1BP3, HSD17B2, HSP90AA1, HSPA2, HSPA6, HSPB1, HSPB7, HSPBAP1, HSPG2, HTATIP2, HTR1A, HTR1E, HTR2A, HTRA1, HVCN1, HYDIN, ICA1, ICAM2, ICOS, ID4, IDH1, IDI1, IFFO2, IFI44, IFNA1, IFNGR1, IFT122, IFT140, IFT25, IFT43, IGF1, IGF2BP2, IGFBP1, IGFBP6, IGFL4, IGSF3, IKZF2, IL15, IL1R2, IL2RB, IL31RA, IL7, IMPA2, INCENP, ING5, INHBA, INO80, INPP4B, INPP5A, INS-IGF2, INSIG1, INSIG2, INSR, INSRR, INSYN2A, INSYN2B, INTU, IP6K3, IPCEF1, IPO11, IPO5, IQGAP3, IRAK1BP1, IRF2BPL, IRS2, ISLR, ISM1, ITGA1, ITGAV, ITGB4, ITGB5, ITGB8, ITGBL1, ITPRIP, ITSN2, IVNS1ABP, JADE2, JAK2, JAKMIP2, JPH1, JPH2, JUND, KANK2, KANSL1, KANSL1L, KAT6B, KATNAL1, KBTBD6, KCNAB1, KCNC4, KCNE2, KCNE4, KCNH3, KCNH5, KCNIP3, KCNJ8, KCNK1, KCNK2, KCNMB4, KCNS2, KCTD11, KCTD21, KCTD4, KDM4C, KERA, KIAA0319L, KIAA1328, KIAA1755, KIF6, KIFAP3, KIFBP, KIRREL1, KLC1, KLF4, KLF6, KLF9, KLHL29, KLHL3, KLHL38, KLHL5, KMT2C, KMT5A, KREMEN1, KRT8, KRT86, KSR1, L1CAM, LACC1, LAMA4, LAMTOR5, LARP6, LAYN, LCP1, LDHAL6B, LDHB, LDLR, LDLRAD4, LECT2, LEFTY1, LEMD2, LEPR, LGALS3, LGR4, LHFPL2, LHFPL6, LIG4, LIMA1, LIMD1, LIN7A, LIPA, LIPC, LIPE, LLGL1, LLPH, LMAN2, LMBR1, LMNTD1, LMOD1, LMTK3, LNPK, LNX1, LOXL2, LPAR1, LPAR3, LPIN1, LRATD1, LRCH3, LRFN4, LRFN5, LRIG1, LRIG3, LRMDA, LRP1, LRP6, LRP8, LRRC49, LRRC61, LRRC69, LRRC8C, LRRC8D, LRRC9, LRRN3, LRTM1, LSM7, LSS, LTBP1, LTBP3, LTBP4, LUC7L, LUZP1, LUZP2, LY6K, LY86, LY96, LYL1, LYN, LYPD1, LYPLAL1, LYRM2, LYST, MACC1, MACF1, MACROD2, MAD1L1, MAFB, MAGEA4, MAGI1, MALT1, MAML3, MAN2A1, MAOB, MAP10, MAP2, MAP2K3, MAP3K20, MAP3K4, MAP3K5, MAP3K8, MAP4K4, MAPK10, MAPK6, MAPK8, MAPKAP1, MAPKBP1, MAPRE3, MARCHF7, MARK3, MARVELD1, MB21D2, MBOAT2, MCF2L2, MCM2, MDFIC, MDGA2, MED12L, MED27, MED30, MEF2D, MEGF9, MEPE, MET, METTL23, MFAP4, MFSD1, MFSD11, MGLL, MGMT, MICOS13, MICU1, MID1, MID1IP1, MIF, MINAR2, MIS18BP1, MKNK2, MLF2, MMAB, MME, MMP12, MMP16, MMP27, MMP3, MMRN1, MOB2, MOB3A, MOB3B, MOK, MORF4L1, MOSPD1, MPG, MPHOSPH8, MPPED2, MPZL1, MRC2, MRPL18, MRPL3, MRPL37, MRPS27, MRPS33, MSI2, MSMO1, MTHFD1L, MTLN, MTMR12, MTMR2, MTMR3, MTNAP1, MTSS1, MTUS2, MUSK, MVB12A, MVD, MVK, MXI1, MYADM, MYBL1, MYH10, MYH9, MYO6, MYOM1, MYPN, MYZAP, N4BP2L1, NAA25, NAALAD2, NAALADL2, NAMPT, NAP1L5, NAT10, NAT9, NAV1, NAV2, NBPF1, NBPF10, NBPF14, NCAPD3, NCEH1, NCKAP1, NCKAP5, NCOA7, NCOR1, NDFIP2, NDUFA11, NDUFA6, NECTIN3, NECTIN4, NEDD9, NEIL3, NEK10, NEK11, NEK7, NEMP1, NES, NEU3, NFIA, NFIX, NFYB, NGF, NHEJ1, NHERF2, NHSL1, NID1, NID2, NINJ1, NLGN1, NMBR, NMD3, NME3, NME4, NMNAT3, NNMT, NOCT, NOD1, NOL4, NOVA1, NPC1, NPVF, NPW, NPY4R, NR1H3, NR2F2, NR2F6, NR4A2, NR4A3, NRBF2, NRG3, NRIP1, NRP2, NRSN1, NRXN1, NRXN3, NSG2, NSMCE3, NT5DC1, NT5E, NTAN1, NTNG2, NTRK1, NUAK1, NUDT12, NUDT3, NUMB, NUMBL, NUP88, NXPH3, OAF, OCIAD2, ODC1, OFD1, OGFOD2, OGFOD3, OLA1, OLFM4, OR51B6, ORAI3, ORC6, ORMDL3, OSBPL5, OSBPL8, OSBPL9, OSR2, OST4, OSTF1, OTOGL, OTOL1, OTUB1, OTULINL, OXTR, P2RX6, P2RY1, P3H2, P3H3, P4HA1, P4HA2, P4HA3, P4HTM, PABIR1, PACS1, PACSIN3, PAFAH2, PALLD, PALMD, PAPSS2, PARD3, PARD3B, PARN, PARP16, PATJ, PBX1, PC, PCBD1, PCDH18, PCDH19, PCMTD1, PCNX1, PCOLCE, PCSK9, PCYT2, PDCD1, PDCD5, PDE10A, PDE1C, PDE3B, PDE4B, PDE4DIP, PDE7A, PDE8B, PDGFC, PDIA5, PDLIM7, PDS5B, PDXDC1, PDZD2, PDZD8, PDZRN3, PEAK1, PELI2, PELO, PEMT, PENK, PERP, PEX1, PEX5, PFKM, PGBD2, PGBD4, PGM2, PHF20, PHLDA1, PHLDB3, PHYHIP, PICALM, PICK1, PID1, PIEZO2, PIGA, PIP5K1A, PIP5K1B, PITPNB, PITRM1, PIWIL4, PJA1, PKDCC, PKMYT1, PKNOX2, PLA2G7, PLA2R1, PLAU, PLCG2, PLCH1, PLCL1, PLEC, PLEKHA1, PLEKHA6, PLEKHG1, PLEKHG6, PLIN2, PLOD2, PLOD3, PLPP3, PLPP4, PLPP7, PLPPR4, PLSCR4, PLXNA2, PMAIP1, PMP22, PNMA2, PNPT1, POC5, POFUT3, POLE3, POLH, POLQ, POLR1E, POLR2B, POLR2K, POM121L12, POP4, POT1, POU2F1, POU5F1B, PPARD, PPARGC1B, PPCDC, PPHLN1, PPIC, PPIF, PPIL1, PPM1B, PPM1D, PPP1R12B, PPP1R12C, PPP1R15A, PPP1R17, PPP1R2, PPP4R2, PPP6R3, PPT1, PRDM1, PRELID3A, PREX1, PRF1, PRICKLE1, PRICKLE2, PRKACB, PRKAG2, PRKAR1B, PRKCB, PRKCE, PRKCH, PRKCI, PRKCQ, PRKG1, PRMT2IP, PRNP, PRPF19, PRR16, PRR7, PRRC1, PRRX1, PRUNE2, PSAT1, PSD3, PSG1, PSG5, PSMB10, PSMD8, PSPH, PTCH1, PTCHD4, PTGDS, PTGER2, PTGER4, PTGFR, PTGFRN, PTGIR, PTGIS, PTGR1, PTGR3, PTH1R, PTMS, PTP4A1, PTP4A2, PTPA, PTPN1, PTPN11, PTPN4, PTPN9, PTPRC, PTPRD, PTPRE, PTPRG, PTPRJ, PTPRK, PTPRR, PUM3, PURA, PVR, PXN, PXT1, PYDC2, PYGL, QDPR, QPCT, QPCTL, QRICH2, QSOX1, QSOX2, R3HCC1L, RAB11FIP5, RAB18, RAB23, RAB27A, RAB3B, RAB3GAP2, RAB42, RAB7B, RABGAP1L, RAD54L2, RAI14, RAI2, RAMP3, RANBP9, RAP2A, RAPGEF6, RARB, RARRES1, RARS1, RASAL2, RASGRF2, RASGRP1, RASGRP2, RASL11B, RASSF5, RAVER1, RBIS, RBKS, RBM14-RBM4, RBM19, RBM43, RBMS3, RBMXL2, RBP2, RBPMS, RCCD1, RCOR2, RDH10, RDH13, RDX, RECK, REEP4, RELT, RETREG1, REV1, RFLNB, RFPL4B, RFTN1, RFTN2, RFX2, RGCC, RGL1, RGMA, RGS1, RGS2, RGS22, RGS7, RHBDD2, RHBDF1, RHCE, RHOB, RHOBTB1, RHOBTB2, RHOBTB3, RIC8B, RIF1, RIN2, RIOX2, RIPOR3, RNASEL, RND3, RNF150, RNF214, RNF217, RNF26, RNF44, RNF6, RO60, ROBO1, ROCK2, ROR2, RORA, RORB, RPL22L1, RPLP0, RPN2, RPS23, RPS6KA3, RRBP1, RREB1, RRM2, RRP12, RSPO2, RTL10, RTN4R, RTRAF, RUFY1, RUNX1T1, RUNX2, RWDD2A, S100A3, S100A4, S100A6, S100A7, S100Z, SAMD10, SAMD11, SAMD13, SAMD15, SAMD4A, SAR1A, SARNP, SASH1, SBF2, SBNO2, SCAF4, SCAF8, SCAI, SCAMP1, SCD, SCFD1, SCFD2, SCG2, SCGB1A1, SCLT1, SCP2, SCRG1, SCTR, SCYL3, SDC4, SDHAF1, SDK1, SEH1L, SEMA3A, SEMA3B, SEMA3D, SEMA4D, SEMA5A, SEMA6D, SEPHS1, SEPHS2, SEPTIN7, SEPTIN9, SERF2, SERPINB2, SERPINB9, SERTAD2, SERTAD3, SETDB2, SF3B2, SFN, SFRP2, SFSWAP, SGCB, SGCD, SGIP1, SGMS2, SGSM3, SH2D2A, SH2D4A, SH3BP4, SH3KBP1, SH3RF1, SH3RF3, SHANK2, SHB, SHISA4, SHISA6, SHPK, SHROOM3, SIK1, SIKE1, SIL1, SIM1, SIN3A, SIN3B, SIPA1L3, SKA1, SKI, SKIL, SKOR1, SLA, SLAIN1, SLAIN2, SLC11A2, SLC12A8, SLC14A2, SLC15A4, SLC16A12, SLC17A5, SLC17A9, SLC18A1, SLC19A2, SLC23A2, SLC24A1, SLC25A1, SLC25A28, SLC25A3, SLC25A33, SLC25A45, SLC26A7, SLC26A8, SLC29A3, SLC2A10, SLC2A4RG, SLC2A5, SLC2A6, SLC2A8, SLC35B4, SLC35C1, SLC35D4, SLC35F1, SLC35F3, SLC35G2, SLC37A2, SLC38A4, SLC39A9, SLC43A2, SLC44A1, SLC45A4, SLC47A1, SLC49A3, SLC49A4, SLC4A3, SLC4A7, SLC50A1, SLC5A11, SLC5A3, SLC67A2, SLC6A20, SLC6A6, SLC7A1, SLC7A8, SLC9A7, SLC9A8, SLCO3A1, SLCO4A1, SLMAP, SMAD3, SMAD6, SMARCAD1, SMARCD3, SMCHD1, SMG6, SMIM14, SMIM20, SMURF1, SMURF2, SMYD3, SNAI2, SNCA, SNCAIP, SNF8, SNRNP48, SNRPB2, SNRPF, SNTB1, SNX10, SNX12, SNX18, SNX19, SNX21, SNX25, SNX5, SNX8, SOBP, SORBS1, SOX13, SOX5, SOX6, SP110, SP140L, SPART, SPATA31D1, SPATS1, SPC24, SPIDR, SPIRE2, SPOCK1, SPOCK3, SPON1, SPRED2, SPRY2, SPSB1, SPTSSA, SQLE, SQOR, SREBF1, SREBF2, SRGAP1, SRGN, SRPRB, SSBP4, SSPN, ST3GAL3, ST3GAL4, ST3GAL5, ST6GALNAC3, ST6GALNAC4, ST7L, ST8SIA1, ST8SIA4, STAC2, STAM2, STARD13, STARD4, STAT5A, STAT5B, STAT6, STAU2, STEAP1B, STK17A, STK32B, STK4, STK40, STMN4, STRIT1, STRN4, STX18, STX3, STXBP5, SUCLA2, SUCLG2, SUFU, SUGCT, SULF1, SULF2, SUN1, SUSD6, SVIL, SVIP, SYNE1, SYNE2, SYNPO2, SYT1, SYT16, SYT4, SYT7, SYTL5, SZRD1, TACC1, TAF1A, TAF4B, TALDO1, TARS1, TAS2R16, TBC1D14, TBC1D5, TBC1D9, TBPL1, TBX18, TBX2, TBXA2R, TBXAS1, TCF4, TCL1A, TCTN1, TDP2, TECTB, TENM2, TENM3, TENT2, TENT4B, TENT5A, TERB2, TEX2, TEX44, TFEC, TFPI, TGFBI, TGFBR1, TGFBR2, THBS1, THOC7, THRB, THSD4, THSD7A, TIMP3, TIMP4, TJP1, TLCD4-RWDD3, TLE1, TLE2, TLE4, TLE6, TLK1, TLNRD1, TM2D3, TM4SF1, TM4SF20, TMA7, TMC1, TMCC3, TMCO5A, TMED1, TMEM106B, TMEM120A, TMEM135, TMEM156, TMEM170B, TMEM184C, TMEM216, TMEM229A, TMEM232, TMEM244, TMEM26, TMEM39B, TMEM41B, TMEM51, TMEM81, TMEM87B, TMOD1, TMX1, TMX3, TNFAIP3, TNFRSF19, TNFRSF8, TNFSF18, TNFSF8, TNRC6B, TNS1, TNS4, TOMM7, TOP2B, TP53I13, TPBG, TPCN2, TPD52L2, TPM4, TRABD, TRABD2A, TRAF1, TRAF3IP2, TRAF3IP3, TRAK2, TRANK1, TRAPPC3, TRAPPC6A, TRIB2, TRIM11, TRIM35, TRIM42, TRIM44, TRIM47, TRIOBP, TRMT11, TRMT61B, TRPA1, TRPC3, TRPC6, TRPS1, TSHZ3, TSKS, TSKU, TSN, TSPAN12, TSPAN2, TSPAN5, TSPAN9, TSPYL5, TTC39B, TTC4, TUB, TUBA3E, TUBB6, TUT7, TVP23A, TXK, TXNDC5, TXNDC8, TXNRD1, TYW1B, UACA, UBE2J2, UBE2V2, UBE3D, UBR4, UBR5, UBTF, UCHL1, UCN3, UGP2, UGT1A6, UHMK1, UMODL1, URI1, USO1, USP25, USP33, USP34, USP36, USP46, USP54, UTP20, UTP25, UTRN, UVRAG, VAC14, VAPA, VASP, VAV3, VCAM1, VCAN, VCF2, VGLL4, VMP1, VOPP1, VPS13D, VPS25, VPS41, VPS4B, VPS50, VPS9D1, VWA1, VWC2L, VWF, WAPL, WARS2, WASF3, WDFY2, WDR1, WDR41, WDR74, WDR75, WDR86, WIPF2, WLS, WNT11, WNT16, WNT2B, WNT4, WNT5A, WWC2, WWOX, WWP2, XDH, XPO6, XYLT1, YARS1, YBX1, YJU2B, ZBP1, ZBTB16, ZBTB18, ZBTB20, ZBTB37, ZC2HC1B, ZC3H12A, ZC3H12C, ZCCHC24, ZDHHC16, ZFAND5, ZFHX3, ZFP36L1, ZFP64, ZFPM2, ZFYVE9, ZIC4, ZMAT3, ZMIZ1, ZMPSTE24, ZMYND8, ZNF121, ZNF133, ZNF227, ZNF229, ZNF275, ZNF280D, ZNF281, ZNF300, ZNF337, ZNF33B, ZNF343, ZNF362, ZNF365, ZNF367, ZNF407, ZNF425, ZNF438, ZNF516, ZNF532, ZNF557, ZNF608, ZNF618, ZNF620, ZNF621, ZNF648, ZNF680, ZNF681, ZNF70, ZNF717, ZNF726, ZNF783, ZNF827, ZNF839, ZP3, ZSCAN18, ZSWIM4, ZSWIM6, ZWINT, ZZZ3

Column: 42003_2024_5898_MOESM9_ESM.xlsx-EPC_siCTL_vs_EPC_SMAD1-5_Sample-gene_id; 42003_2024_5898_MOESM9_ESM.xlsx-EPC_siCTL_vs_EPC_SMAD1-5_Sample-symbol
Genes (238): ABAT, ABI2, ABI3BP, AFAP1L2, AFF1, AGO2, AK5, AKAP13, ALDH2, AMZ1, ANAPC16, ANKRD50, ANTXR1, APLP2, APOE, APPBP2, ATOH8, ATP2B1, ATP8B1, ATP8B2, ATP8B4, ATXN1, BAMBI, BCL2L11, BFSP1, BNC2, BPGM, CAMK1D, CASP1, CBFB, CCDC170, CCL2, CCL7, CCNG2, CD24, CDC20, CDCA5, CDCA7, CDCP1, CDH11, CDKN1C, CHST3, CNKSR3, COL28A1, COL5A3, COMP, COX7A2L, CPA4, CRACD, CUL4B, CUX1, DAZAP2, DCDC2, DCPH1, DEPDC1B, DEPP1, DLGAP5, DPY19L1, DUSP6, ECE1, EEA1, EFHD1, EIF5A, ERAP1, ERBIN, ERN1, EVA1C, FBLN2, FBLN5, FGD6, FGF5, FGF7, FGFRL1, FHOD3, FKBP5, FZD4, FZD6, GABARAPL1, GDF5, GLO1, GLUL, GOLGA4, GPR137B, GPR153, GPR161, GPR180, GPX3, H3-3B, HDAC4, HMGA2, HSPD1, HTRA1, ID1, ID3, IGF2, IL32, IL6R, INHBA, INSR, IQGAP3, IRS1, ITGA2, ITPRIPL2, JAG1, KALRN, KANK1, KATNAL1, KDM6B, KLF9, KPNA2, KRTAP1-5, LDOC1, LEPROT, LIMCH1, LMOD1, LRRC17, LRRC32, LSAMP, MAFB, MAMLD1, MAP3K5, MAPKAPK2, MASP1, MBNL1, MED13, MED8, MEST, MEX3B, MFAP3, MITF, MKRN1, MLPH, MOB3B, MRAS, MTR, MYBL2, MYO10, MYO1E, NCR3LG1, NCS1, NEK2, NFASC, NPTN, NRAS, NREP, NRP2, NSD2, OSBPL5, OSGIN2, OSMR, OXTR, PABPC1L, PALM, PCBP3, PELI2, PISD, PLA2R1, PLEKHA8, PLIN2, PNRC1, PPP1R3B, PTPRN, PTX3, RAI14, RASL11A, RASL11B, RASL12, RASSF4, RCAN1, RHOU, RIOK3, RIPOR2, RNF152, RNF38, RPL7L1, SAMD11, SAMD12, SAMD8, SBSN, SDC1, SERPING1, SGK1, SH3KBP1, SHC3, SIK2, SIKE1, SLC2A10, SLC2A12, SLC35B2, SLC38A5, SLC39A11, SLC66A3, SLC6A6, SLC9A7, SLCO2A1, SLIT2, SMAD1, SMAD5, SMAD9, SMIM13, SNED1, SNX29, SOX4, SPC25, SPCS1, SPSB1, ST3GAL5, ST6GALNAC2, STAT5B, STON1, STRADB, SUSD3, TAFA5, TBC1D2B, TFPI2, TGFBR1, THBS2, TMED10, TMEM37, TMTC3, TNFRSF21, TRHDE, TSC22D1, TWIST2, TXNRD1, UBASH3B, UGCG, UHRF1, USP46, VASH2, VAT1L, VEPH1, VGLL4, VPS13D, VTA1, WBP1L, WIPF1, ZER1
